Paper: PMC8189351
Gene lists read by software from the paper's tables and supplementary files (Rummagene). Names were converted to human gene symbols, whatever the organism studied; row order is not kept.

Column: 1984-3143-ar-18-1-e20200028.nxml--Unnamed_0
Caption: expressed as 2-∆∆Ct. Primers used and PCR conditions for each gene are presented in **Table 1**  Oligonucleotide composition and PCR conditions for the analyzed genes from bovine embryosACTBOCT4SOX2NANOGBAXBCL2L1TP1CDX2GATA6
Genes (8): ACTB BAX BCL2L1 CDX2 GATA6 NANOG POU5F1 SOX2
